Paper: PMC12281688 (part 2 of 2)
Gene lists read by software from the paper's tables and supplementary files (Rummagene). Names were converted to human gene symbols, whatever the organism studied; row order is not kept.

Column: 13058_2025_2072_MOESM13_ESM.xlsx-Table_S9-Supplementary_Table_S9_qPCR_panel_results_for_GPCR-related_genes_in_MSN-expressing_cell_lines_following_IL-6_treatment
Genes (84): GRM7, BCL2, AGTR1, JUNB, SCTR, S1PR1, GNAS, ADGRB1, AGT, ARRB2, CCN2, PTH1R, FOS, CFLAR, EGR1, GRM1, DRD1, LPAR1, GALR2, COL1A1, CDKN1A, JUN, VEGFA, IL1B, PIK3CG, PDPK1, AGTRAP, LPAR2, PRKCA, CASR, CALCR, AGTR2, SOCS1, ADRB1, BCL2L1, GRM4, DUSP14, YWHAZ, ELK4, UCP1, PTGDR, ADRB2, IL1R2, NOS2, MAX, VCAM1, CRHR1, DRD2, FGF2, MMP9, CCND1, S1PR2, EDN1, SERPINE1, CALCRL, GRM2, CYP19A1, GRM5, IL1R1, CCL4, RHO, CDKN1B, IL2, ADCY5, LHCGR, ELK1, CRHR2, OPRD1, GCGR, OPRK1, CCNE1, CCL2, RGS2, ICAM1, ADORA2A, MYC, GNAQ, PTGS2, S1PR3, CCNE2, AKT1, TNF, ARRB1, TSHR

Column: 13058_2025_2072_MOESM13_ESM.xlsx-Table_S10-Supplementary_Table_S10_qPCR_panel_results_for_Rho_GTPase-related_genes_in_shMSN_or_MSN-overexpressing_cell_lines
Genes (84): ARPC3, PPP3CB, PPP1R12B, CLASP1, CCNB2, ARPC1B, PFN2, MSN, WAS, TIAM1, IQGAP2, CALD1, ROCK1, FNBP1L, MAPRE1, CDC42EP3, AURKC, CYFIP1, CDK5R1, PAK1, MAPT, CTTN, WASF1, ARPC2, CLIP2, ARHGDIB, ARPC4, ARHGAP6, LIMK2, GSN, CASK, VASP, MAP3K11, CDC42BPA, SSH1, PHLDB2, ARAP1, NCK2, MYLK, CDC42EP2, MARK2, STMN1, DSTN, PPP3CA, CRK, MAPRE2, NCK1, IQGAP1, SSH2, BAIAP2, CCNA1, AURKA, PPP1R12A, CALM1, ARHGEF11, EZR, CFL1, DIAPH1, MACF1, AURKB, ARFIP2, LIMK1, RHOA, CDC42, RDX, PAK4, LLGL1, MID1, PIKFYVE, RAC1, CIT, FSCN2, ARPC5, MAP4, ACTR3, CYFIP2, MAPK13, ACTR2, CDK5, RACGAP1, WASL, CLIP1, MYLK2, CLASP2

Column: 13058_2025_2072_MOESM13_ESM.xlsx-Table_S12-Supplementary_Table_S12_Analysis_of_upregulated_cancer_stemness-related_genes_from_BCSCdb_and_RNA-seq_data_of_shMSN_cells
Genes (336): TAS2R14, PRSS23, PREX1, CD14, SDC3, THBS2, RGMB, B4GAT1, PRKD1, FOXC2, NFYA, SLC22A17, MRPL47, MAMLD1, MRC2, SPOCK1, PBX1, PALM, CREB3L1, PTDSS2, KCNMA1, G0S2, FMN2, NID1, FGF1, PROM1, ITGA7, DDIT4L, CHI3L1, CPM, FBXL18, PLIN2, MCAM, MRPL42, S1PR3, ZCCHC24, CYRIB, NT5E, BCAT1, CD99L2, ST3GAL3, ESM1, CAMKK1, SLC38A2, UBL5, TBX2, ATP8B2, TGFBR2, STEAP1, RCN3, PSORS1C2, DNAJC19, EML1, CSMD2, FN1, SHISA2, FGF2, TRAM2, CHRDL1, FBLN2, SERPINE2, SHOX2, ARHGAP31, SVEP1, DYRK3, BDKRB1, PLEKHO2, COL5A1, FNDC4, EPGN, NRP1, WNT5A, EIF3B, PTGER2, COMMD6, PCDHGA1, RNF157, GFRA1, ALOX5, SH3RF3, GRB10, SPARC, IL24, VIM, ZNF70, LIMS2, FBN1, STAT3, GSTA4, SRGN, ADAMTS4, TMCC2, USP15, ALG5, STC1, PRKCA, XYLT1, F2R, S1PR1, BST2, DPYSL2, ZEB2, APCDD1L, VHL, EHD3, GCKR, MMP2, CD300LB, NUP37, CYP26B1, FAP, NFASC, TRABD2A, KIRREL1, CXCL5, PODXL, QSOX1, SMARCA1, STARD9, EMP3, PPP1R14A, BDNF, FSTL1, ADGRB2, HERC1, EFEMP1, STEAP2, FRMD4A, EREG, SYDE1, CDH2, XIAP, CDH11, MRPL54, ANTXR2, KLK3, CCDC88A, HSD17B11, NECTIN3, ADAMTS2, CXCL2, ITPR1, SEMA6D, ENPP2, ADAM12, ADAMTSL1, PLAT, TGFB1I1, TLE4, MAP3K12, EEIG2, LRIG1, PSG5, MAPK3, TGFBI, DKK3, RAB3IL1, ETV1, NKX6-1, TUBA1A, SNAPC1, POGLUT2, NANOG, OGFRL1, LOXL2, CXCL8, COL4A2, OSTC, CMKLR1, COL11A2, IL7R, INSIG1, IGFN1, RASA3, SALL2, ARL10, NCR3LG1, FLNC, COL8A1, TTN, FAM167A, IL13RA2, OSBPL6, NXF3, ZEB1, LMO4, FGFR1, TGFB1, CPA4, TRDMT1, WWOX, FBXO21, GIPC3, DNER, ANTXR1, PRKCG, ABI3BP, ABCA1, GART, WWP2, LHFPL6, TNC, ITGB3, ADAM19, MRPS23, BCORL1, MYCT1, RBM15, SMAD6, RNF7, AKR1C1, PCNX1, PTX3, PJA2, BLMH, STX2, ABCC2, GPR161, MILR1, TFPI2, FZD8, EVC, ST3GAL2, SMOX, TBL1X, RAB30, CSF3, DENND5B, CPED1, MMP16, PRKCZ, MYLK, WDR35, ARSB, SYT1, PCSK9, MTSS1, CXCR1, CCN1, ABCC9, CNTNAP1, KCNQ5, CAMK2B, BNC2, CXCL1, FMNL3, ISCA1, MTHFD2L, AHRR, PELI1, TTC28, NIBAN1, ITGA5, HEG1, CXCL3, C1R, SLITRK5, NOTCH2, FNIP2, PNPLA2, ADGRE2, IL6, ZFP41, CEMIP, CYP1B1, DYNC2H1, TUB, DDR2, RAD51B, SLIT2, CLDN11, LAMC3, MRPL41, DIO2, DOCK4, TMEM156, TNFAIP6, AXL, TWIST1, CSF1, FZD4, RP1, MSRB3, SGCB, PDE4A, IGFBP4, NPR3, SNAI1, HYCC1, TBXAS1, POGLUT3, WNT5B, CFL2, APBA2, UGGT1, POU2F2, PPP1R3C, IL1B, SLC8A1, EBI3, AOX1, LIX1L, CLIC5, TRAF5, ARID1B, STARD8, ADAMTS10, ADGRL2, PLOD2, LOX, FOXF1, THY1, HIPK2, CA12, CDH13, PRKACB, COL4A1, DLC1, SACS, RASSF8, TMEM158, RRAD, PKIG, HTRA1, SAP30, LNX1, ADD2, LIFR, ITGAV, IKBIP, RFTN1, CXCL6, SLC22A4, SERPINE1, ITCH, DAB2

Column: 13058_2025_2072_MOESM13_ESM.xlsx-Table_S13-Supplementary_Table_S13_Upregulated_gene_list_in_ADR-resistant_MDA-MB-231_cells_from_RNA-seq_analysis
Genes (845): LCN10, CHRM1, CATSPERG, IFIT1, BCL2L15, ADTRP, GADD45A, VAMP5, PSAT1, SLC16A4, TM4SF19, SHC2, MSN, ATF3, TAF12, NUPR1, CEBPG, LRRC49, ICA1, APOBR, PRDM8, NTNG2, TNFRSF10A, ENTREP1, MTSS1, CX3CL1, SIM2, ZMYND15, RSAD2, MISP, SMPDL3B, NMRK1, DTX4, OLAH, PRKCE, FAM107B, PALD1, SH3TC1, RASGRP3, MMP9, COBLL1, LGR6, MAFF, TENM4, GBP4, WNT9A, GREB1L, PSTK, NKAIN1, RAB27B, AREG, IL20RB, BATF2, KCP, CUBN, TUBE1, PNO1, ZC3H8, ADGRG1, ADAMTS17, CTH, TLR4, PLAT, CDK18, CARD16, FICD, LIG4, PHLDB2, S1PR3, APLF, C6orf58, DMBT1, ME2, ARHGAP29, NTSR1, COL6A2, CD69, SLC37A2, ZNF425, ARAP2, DYSF, NOTCH1, CUZD1, ITGBL1, MMAA, OLR1, PER1, SLC23A3, GRB10, PLA2G4C, U2AF1, HS1BP3, KHDRBS3, CDKL1, LY96, WDR97, TMEM71, EBI3, SMKR1, BAIAP2L2, ZNF566, RNF180, ZNF879, HOXB5, MIA2, BRSK1, PMAIP1, BBS12, JAG1, ZBTB32, TNFRSF25, MPV17, AHNAK2, ALOXE3, RAG1, S100A16, AMDHD1, IFIH1, PTX3, TMTC2, SCN5A, CFAP157, SEMA3A, MX2, KLHL35, SLC16A8, CSKMT, PI3, H4C16, CD8A, TPBG, TFPI2, RMC1, CYP1B1, SH3PXD2B, KRCC1, CPVL, TMOD1, CDH23, IFIT2, PWWP2B, TMEM220, RAB15, ZNF843, SCN3A, HSPA9, GPR158, ARL14, ZYG11A, NEDD4L, TET3, ABCG1, PKDCC, HEY1, KDM7A, PTPRH, SHISA2, EPHA4, TMEM217, CHDH, CD177, ZFP3, LAMC2, DLX3, PPP1R9A, RBCK1, RAET1L, ARRB2, PCDHB2, TXNIP, IFNL1, SLC31A2, H2BC11, BHLHA15, FAM131B, ADGRF4, TTYH2, PLEKHG5, UNC5B, CIMIP2C, FLCN, TP63, SGPP2, BMERB1, GIMAP8, GCOM1, BEX2, VEGFA, SMCO2, SQSTM1, THBD, BEND7, MFAP3L, TMPRSS6, SAT1, KRT17, KLHL29, SCN9A, IQCN, PTP4A3, SOCS2, ESRP1, ZNF571, MYO15B, DPYSL4, SPATA1, SLC35F6, HOXB3, SEMA3D, PRR5, CDH11, CCL3, GPR143, NPL, FUT1, FABP3, RELN, CCL2, CDK17, LCA5L, LYPD1, LONRF3, ZNF239, VRK2, KCNK15, NECAB1, RASD1, NAMPT, GPNMB, E2F7, MAP1LC3B, ZNF354A, CCDC68, IGSF3, ACHE, NIBAN1, MGAT4C, FAM86B2, PRSS3, PRSS22, CMTR2, SPRED3, SLC22A15, PDE4DIP, MUSK, RASGEF1A, CCSER2, CFH, POLR3D, KRTAP2-4, DGAT2, SARS1, ACTL8, LDOC1, ARL4C, MATK, ROBO4, IL24, MYRF, CACNG6, SPRR2A, TNFSF9, RPL22L1, ZSCAN30, LIMD2, KCNK12, PJVK, NR1D1, H2BC4, SLC25A33, PEX11G, TRPV3, ERN1, HLF, SLC47A1, GUCY2C, C9orf50, ABI3BP, HOXB7, EPB41L5, ANKRD55, TC2N, C21orf91, ZNF532, NFIL3, IL7, NOD2, PPFIBP1, DDIT3, ELFN1, PPIL6, SMYD3, SMIM19, YPEL5, AQP5, SLC26A11, TMPRSS2, HSPA13, SLC1A4, EPHA10, AMPD3, NGFR, ROPN1B, NATD1, BTBD19, TNFRSF11A, HECW2, RAD21L1, HTRA1, ATP2B1, HPCAL1, ASL, CD22, TNS1, MPZ, TNFRSF1B, COX6B2, TRIB3, PXDN, SPNS3, RGS10, LURAP1L, PLCXD2, ACP7, H2BC6, SLC16A13, IFI16, ITGAX, KLHDC7B, FAM24B, LRTM3, ASRGL1, VIPR1, PHLDA2, SH2D5, TMEM156, TMEM86A, SESN2, PHLDB3, IL6, SYT7, ZNF773, ESR2, DRGX, ST3GAL1, ECM2, LIPG, SH3YL1, ANGPT4, IDNK, MMP1, TCEA1, GCKR, MKX, TPP1, DHRS2, MERTK, FCMR, GJA1, FER1L6, SYSRN, S1PR1, MXD1, TTLL1, OAF, RCAN1, GPRC5C, CIMAP1B, WNT4, NLRP6, SFN, H2AC6, IL23A, SNAP25, OTUB2, GBP5, ZBTB7C, TMC8, CRYM, SCG2, ZBTB21, TMEM255B, MDFI, SERPINB8, MMP3, DENND2A, DOCK9, WDR43, PCSK1N, POLI, TYRP1, UPP1, CH25H, RNF175, NPHS1, NCF2, KICS2, CMKLR1, CSGALNACT2, CCDC69, PPP1R15A, PLD6, CBLB, GATM, CXCL11, RNF19B, IL4I1, ASS1, MEI1, ABCA1, PLAU, AMZ1, CCDC171, HPCAL4, GSN, LRATD2, GPR132, ODC1, TMEM171, SLC7A11, CYSTM1, NMNAT3, CACNG8, SLFN5, GSDMC, ACSL5, PELI1, TCF7L1, LPO, H2BC5, ARL8A, H2BC18, CARS1, SPRR2D, ADPRM, ERRFI1, ACOT4, CLDN1, PYROXD1, PABPC1L, C6orf141, RELB, HNF4G, RGS16, CKMT2, CCL3L3, RETREG1, TBC1D8, ST6GAL1, SYT1, CYSRT1, MX1, SYBU, SLCO2A1, SLC7A4, UBXN10, USP6, CTXN1, TRIM66, CDH3, PIWIL4, LCP2, AARS1, TGFA, RNF144A, EID3, ATP6V1E2, DNER, NGF, N4BP3, CCND2, SLC43A1, LYRM1, PLA2G6, RGS17, RHD, C9orf43, ST8SIA4, GAREM2, EPAS1, CELF4, MICAL1, ARHGEF2, ISG15, IL6R, CORO2B, SPRY4, WFDC3, NOCT, CPEB3, CFP, C2orf72, ACVRL1, PER2, SLC28A3, TEX22, H1-0, NRIP3, TMEM40, ASNS, SEC14L6, HOXB8, FRZB, PFDN2, ABCA12, PLEKHA1, DAPP1, IL1RN, SERPINE2, PCLO, ZNF396, CXCL10, VWF, SLC25A22, FERMT3, ABLIM2, NEURL1, KRTAP2-3, CBARP, TNFSF15, IGFBP1, TOM1L1, WARS1, WAS, POU2AF3, LAMP3, HK2, VWA5A, ERICH2, NEBL, ADORA2B, PHLDA1, P2RX4, PLSCR3, CORO1A, SYNE1, GJB2, ARRDC4, PRRX2, GDF15, DUSP1, ZCCHC2, MIOX, KDM6B, CPLX1, CLDN7, IL32, DPYSL3, KIF21B, MEX3C, XBP1, SLC4A11, GAL, PDE9A, SGTB, SNAP91, PLEKHF1, IL2RB, IL11, LDAF1, SYT14, MAP1LC3B2, H1-2, CSRNP2, IL34, RND1, ANO9, ITGAM, RFLNB, CSF2, PKIG, SRCIN1, ITGA5, H2BC21, PCK2, SLCO2B1, TRIM36, PPP1R26, BATF, RAP1GAP2, ESAM, MYO5B, PCBP3, ZFP69B, MUC4, MUC5B, SLC15A1, TIPARP, SERPINB2, ANKRD18A, PGBD5, ZNF658, ZG16B, LRP2, OASL, TBC1D30, ELP2, CDC14A, C1orf54, ZNF397, SLC6A20, HSCB, IFIT3, AKR1C1, NAGS, CAMKMT, ETHE1, F2RL3, TSC22D1, TRIM9, KLF6, CRLF2, SLC2A3, HDAC9, SHOC1, NLGN1, ITSN2, METTL27, GRHL1, SEC11C, SHANK2, KCNJ11, THSD1, CXCL2, H4C8, BEGAIN, SEMA3E, TRPV2, MXI1, PREX1, NR4A2, MCC, DUSP5, SH2D6, CTSW, TYMP, ACOXL, PRSS51, NEURL2, KCNJ18, IL1B, RGS20, RIPK4, KLF4, PINLYP, CDKN1C, KLF13, FAM228B, C18orf32, ADPRH, CREB5, LACC1, BTG1, LAMB3, ALOX12B, TH, IDO1, GPR146, LTA, SDK2, HTR1D, KIRREL2, SLC4A8, TAF11L11, ADM2, MAL2, UCHL3, TCP11L2, RAPGEF3, COL6A1, CDC42EP5, MOV10L1, BMAL1, STC2, DRAXIN, PRDM16, RHOB, ARVCF, TCN2, INHBB, ADAM12, UGT8, SBK3, OSGIN1, MYO1G, GOLGA7B, TPH1, BACH1, STEAP1, MME, ENG, CYP1A1, TMEM150A, BHLHE41, PFN4, CCDC102B, EXOC6B, RWDD2B, CNDP2, GNPDA1, ADAM8, CFAP54, GJB5, CLEC2B, SSTR2, GLRX3, TLR5, TAGLN3, HLA-DRB5, MTHFD2, CYLD, NAGK, NARS1, SPNS2, CNTNAP3, TMEM198, ABCG2, GNG2, MPP4, GALNT12, TFAP2C, PDE4D, PNMA2, KLF3, PLXDC2, SHANK1, ADGRE2, RIOK3, PLXNA4, TRAF1, CYRIA, LTB, CXCL16, EPG5, CTSS, PCDH1, EFR3B, TUBAL3, NXF3, CCL5, RASSF2, MOCOS, SLC46A2, TMEM45B, IL1RAPL1, UNC13A, FAM86B1, GYPC, CREBRF, KCNQ1, IRF7, CDKN1A, MAPK8IP2, HSPBAP1, DNAJB9, PTAFR, SLCO4A1, MYZAP, ZNF596, PPP1R21, ADCK1, COL4A6, PRSS2, CST1, HMSD, SMAD2, CHAC1, CPAMD8, SSC4D, HOXB9, HID1, CCDC188, B3GNT7, MORC3, STOM, NR5A2, SEL1L3, STING1, CASP1, RAMP2, GPR87, TNFSF18, CYB5D2, NEURL3, FFAR2, BLVRB, MAST4, AMN1, IL10RB, DNAJC18, SLC6A9, TNFAIP3, ST8SIA1, SMOX, TNFRSF9, PPP2R2C, ISG20, USP25, GMFG, KSR1, FFAR1, CAMKK1, TXNL1, HES7, LRRC37A3, HEMK2, TFF2, CACNA1F, ANGPTL2, EGFR, CLIP4, COG1, GFPT1, RAP1GAP, HKDC1, HMGCL, TACC2, ANKRD31, B3GNT3, SLC16A1, NTN4, TMEM154, LPXN, ADAMTS14, LOC102724428, NRIP1, VDR, CEACAM1, BCHE, B3GALT5, G0S2, MUC22, KRT79, LGALSL, IL2RG, IL1A, FBXO6, NMNAT2, APOBEC3G, CDC42EP3, TMCC3, NT5M, ITGA1, TMEM268, IL1RAP

Column: 13058_2025_2072_MOESM13_ESM.xlsx-Table_S13-Unnamed_1
Genes (843): IL1B, HOXB9, PLD6, ACOXL, ERRFI1, ARHGEF2, ABLIM2, CPEB3, SYT14, TRIM36, ATF3, CMKLR1, DNAJB9, EPG5, CHAC1, SMYD3, ELP2, HLF, COL6A2, THSD1, SCN5A, AMPD3, CRLF2, SMPDL3B, AARS1, PTX3, HECW2, ANKRD31, MUC4, PCK2, KLF4, FCMR, RASGRP3, TUBE1, C9orf50, ZSCAN30, AMZ1, VRK2, AKR1C1, DENND2A, PKDCC, AREG, CCL2, ZBTB32, SGPP2, SYT1, KRCC1, CYRIA, ACTL8, TSC22D1, SSC4D, HK2, TAGLN3, CFAP54, PLXDC2, C6orf141, PFDN2, ZNF571, TP63, GBP5, STOM, NEURL1, PLEKHG5, PER2, ASRGL1, S1PR1, SMKR1, FICD, KCNQ1, NEURL3, LIPG, NOTCH1, TMEM45B, PMAIP1, MPZ, USP25, RAB27B, IL2RG, FLCN, BMAL1, B3GNT7, TRPV3, DMBT1, ANO9, KLF6, EFR3B, CDH23, SOCS2, UBXN10, PWWP2B, POU2AF3, ISG20, TCP11L2, JAG1, TC2N, VWA5A, H2BC11, TNFSF9, C1orf54, ASNS, GPR143, SLCO2A1, LDOC1, ST3GAL1, PYROXD1, ESR2, SESN2, COBLL1, CD69, PKIG, CLDN7, H2BC21, NAGK, MEI1, NEDD4L, TRIM9, ZBTB7C, SPNS2, MME, RAET1L, LRATD2, ZNF658, TCEA1, CTSW, WDR43, ITGBL1, RGS17, KLHL35, ARHGAP29, NT5M, LCN10, PFN4, GATM, NEURL2, ZBTB21, NTN4, ODC1, IL6, MXD1, CEACAM1, SLC26A11, CREB5, IGSF3, MYZAP, BCHE, NOCT, ZNF396, DUSP5, PHLDB2, LRP2, SMOX, PPIL6, ROPN1B, BATF2, TMEM71, HOXB3, BLVRB, MGAT4C, DPYSL3, N4BP3, KIRREL2, CPAMD8, SHOC1, CACNG8, TMEM255B, PRSS51, GPR87, PCSK1N, SLC28A3, GPR158, NR5A2, P2RX4, ZG16B, ME2, TYRP1, MIOX, CDC42EP3, KLF13, MAST4, GNG2, NTNG2, ERICH2, GPR146, TMEM217, CDH3, TTYH2, NR1D1, DLX3, PTAFR, ADPRH, NPL, ZYG11A, TENM4, HES7, SDK2, KRT17, RMC1, TNFAIP3, SRCIN1, IRF7, UGT8, BMERB1, ARL4C, SH3YL1, IL1RAP, CREBRF, LY96, HOXB5, DUSP1, SLC2A3, TGFA, HS1BP3, TH, PJVK, C9orf43, SMIM19, PCDH1, OTUB2, CASP1, STC2, RIPK4, NMNAT3, GJB2, SQSTM1, ITSN2, KCNK12, PCDHB2, CH25H, KLF3, SAT1, SEMA3A, TCN2, TOM1L1, SLC25A33, ADGRG1, LRRC49, TXNL1, SPRR2A, MUC5B, LCP2, TTLL1, PLCXD2, RFLNB, RGS10, LGALSL, NGFR, NCF2, MOV10L1, USP6, TRIM66, FAM86B2, KSR1, EXOC6B, CSRNP2, CNTNAP3, ADAMTS17, WARS1, PABPC1L, CYP1A1, PRDM8, COL4A6, GYPC, BTBD19, FER1L6, MAP1LC3B2, RNF180, KDM6B, CD8A, NGF, SLC4A8, SHANK2, CDKN1A, LYPD1, GSDMC, PLXNA4, TNFRSF1B, NMRK1, ERN1, ACSL5, DPYSL4, RBCK1, KLHDC7B, STEAP1, GFPT1, MPP4, CPLX1, U2AF1, BEGAIN, SLC16A13, SLC31A2, HMSD, CUBN, PLEKHA1, BBS12, WDR97, ADORA2B, CACNA1F, SLC15A1, NIBAN1, EPAS1, NLGN1, SYT7, CXCL10, PNO1, ZNF425, TXNIP, ARAP2, PIWIL4, PRDM16, OAF, PPP1R26, BACH1, SBK3, ELFN1, MKX, SLC46A2, ABCG2, IFNL1, CAMKMT, BAIAP2L2, CCSER2, SH2D6, LPXN, IQCN, ESRP1, CCL5, DOCK9, SLC37A2, TPBG, SLCO4A1, SH3TC1, MOCOS, CSGALNACT2, ACVRL1, ESAM, HPCAL1, PRRX2, ZNF879, GOLGA7B, KRTAP2-3, ZCCHC2, GMFG, CLEC2B, MTSS1, TRPV2, GCKR, PNMA2, ZFP69B, IL20RB, PRSS22, ZNF773, PPP2R2C, MX1, SMCO2, HEMK2, DDIT3, ZNF117, TMEM154, RHD, TMEM171, ANGPT4, PHLDA2, PLA2G4C, SHC2, CACNG6, WFDC3, DHRS2, ABI3BP, TNS1, C6orf58, ITGA5, ENTREP1, CDC42EP5, MYO1G, LTB, KLHL29, TAF12, SERPINE2, HSPA9, RHOB, MPV17, SEMA3D, COG1, UNC5B, RAD21L1, LTA, IL11, SERPINB8, MXI1, GAREM2, TBC1D30, LRRC37A3, PGBD5, PRR5, CLIP4, TET3, RASD1, RAPGEF3, SLC1A4, ALOXE3, CRYM, CCDC68, EPB41L5, GALNT12, SLC16A1, FBXO6, THBD, SERPINB2, TUBAL3, VEGFA, BRSK1, NECAB1, FAM24B, ACHE, FFAR1, IL24, GLRX3, AMN1, MAL2, MFAP3L, LIG4, HID1, ADTRP, CBARP, PRSS2, AMDHD1, TMCC3, GCOM1, PAK6, SSTR2, SH3PXD2B, SLC22A15, IL10RB, KRT79, RPL22L1, ROBO4, SEL1L3, TIPARP, PI3, FFAR2, TRIB3, SLC16A8, GRB10, G0S2, ABCA1, SLC47A1, TNFRSF10A, SCG2, FRZB, H2AC6, KCNK15, ZMYND15, ZC3H8, SPNS3, TEX22, CTXN1, VIPR1, TMOD1, CHDH, CFP, ST6GAL1, DYSF, TNFRSF25, PDE4DIP, GREB1L, GADD45A, CCND2, PCLO, TMEM150A, ADPRM, FUT1, MISP, ZNF397, NAMPT, CTH, FAM107B, OASL, MAFF, RGS20, ASL, IFIT3, TFPI2, MAPK8IP2, CELF4, ADAMTS14, APOBEC3G, PPFIBP1, H4C8, MERTK, GSN, ZNF239, ACP7, RNF19B, OLAH, VDR, MEX3C, EPHA4, TNFSF18, POLR3D, BEND7, IGFBP1, PRSS3, B3GNT3, PTPRH, RELB, MYRF, CUZD1, MMAA, ATP6V1E2, KCP, NARS1, CCDC171, FAM86B1, MUC22, ITGAX, TFF2, PSAT1, MMP1, LPO, CSKMT, RCAN1, SPRR2D, CCDC69, MYO15B, CCL3L1, MTHFD2, CYP1B1, CYSTM1, TMEM40, CXCL11, HSPA13, CLDN1, RNF144A, TMPRSS6, GPRC5C, CCDC188, HTRA1, ABCA12, SIM2, PREX1, CTSS, HPCAL4, ADAM8, TMEM86A, CCL3, GRHL1, NPHS1, SFN, BTG1, TLR5, RASGEF1A, BEX2, TMEM220, TFAP2C, DTX4, SNAP25, PLAU, CARD16, RASSF2, PPP1R15A, RAG1, ARRDC4, NAGS, PLSCR3, FAM131B, ZNF354A, FAM228B, EGFR, HOXB7, CYB5D2, ATP2B1, ANGPTL2, SLC6A20, TMEM268, LAMP3, RAP1GAP, NTSR1, GUCY2C, SEC14L6, F2RL3, IDO1, SEC11C, BCL2L15, CXCL2, HDAC9, CX3CL1, WAS, CDKL1, H4C16, NOD2, DGAT2, GJA1, MYO5B, NKAIN1, IL1RN, SGTB, TPP1, CFAP157, SYNE1, KRTAP2-4, S100A16, TMPRSS2, CST1, MUSK, ENG, IL2RB, DNAJC18, ALOX12B, TYMP, YPEL5, CAMKK1, HMGCL, KDM7A, SHISA2, TLR4, NRIP1, VAMP5, XBP1, GIMAP8, AHNAK2, RIOK3, PLAT, CDH11, CBLB, PALD1, RWDD2B, SCN3A, RAB15, ZNF532, DNER, BATF, EPHA10, ANKRD18A, SPRY4, AQP5, C2orf72, TNFRSF9, TNFRSF11A, MATK, DRGX, GPR132, GDF15, CARS1, IFIT2, STING1, ARRB2, H1-2, APOBR, CORO1A, CHRM1, PPP1R21, HTR1D, SLCO2B1, LONRF3, C21orf91, PSTK, SLC35F6, HKDC1, SNAP91, LACC1, ST8SIA4, MORC3, IFIH1, HNF4G, OLR1, IL1RAPL1, SLC7A11, SLC23A3, MCC, H2BC18, ARL8A, TMC8, MX2, RELN, SPRED3, CYLD, SH2D5, ITGAM, ZFP3, MMP9, UNC13A, CDK18, SHANK1, TPH1, CXCL16, H2BC5, ISG15, LDAF1, UPP1, IFI16, PLEKHF1, COX6B2, IL7, NLRP6, RSAD2, PHLDA1, CDK17, LAMB3, PHLDB3, CNDP2, NXF3, IFIT1, SLC43A1, PLA2G6, KICS2, NEBL, FERMT3, INHBB, BHLHA15, METTL27, HSCB, SCN9A, MSN, CYSRT1, NR4A2, RAMP2, C18orf32, GNPDA1, ZNF843, CIMAP1B, PDE4D, GBP4, EBI3, TMEM156, MICAL1, LYRM1, LGR6, HEY1, GAL, ECM2, IL23A, ADGRE2, CD22, S1PR3, HOXB8, MMP3, LAMC2, CDKN1C, SPATA1, DRAXIN, PINLYP, NRIP3, ACOT4, CPVL, IL1A, POLI, CORO2B, CCDC102B, IL4I1, TACC2, RND1, ADAM12, NATD1, TM4SF19, SLC4A11, RGS16, RNF175, ITGA1, LCA5L, TNFSF15, PTP4A3, ADGRF4, WNT9A, B3GALT5, CDC14A, ETHE1, SLC16A4, KCNJ18, LRTM3, KCNJ11, NMNAT2, TRAF1, WNT4, ZNF566, SYBU, KIF21B, CFH, APLF, SLC6A9, FABP3, CKMT2, PER1, PRKCE, CSF2, ARVCF, ZNF596, CD177, IL6R, ST8SIA1, COL6A1, TMEM198, IDNK, TBC1D8, KHDRBS3, PELI1, H1-0, TMC6, TCF7L1, CEBPG, SLFN5, SEMA3E, PCBP3, ABCG1, BHLHE41, ASS1, EID3, CIMIP2C, LIMD2, GPNMB, CMTR2, UCHL3, RAP1GAP2, E2F7, IL32, RETREG1, TMTC2, LURAP1L, HLA-DRB5, OSGIN1, MIA2, SLC25A22, PEX11G, TAF11L11, NUPR1, PPP1R9A, PDE9A, ADCK1, MAP1LC3B, MDFI, DAPP1, ARL14, HSPBAP1, ICA1, NFIL3, GJB5, IL34, PXDN, VWF, SMAD2, SLC7A4, CATSPERG, ADM2, ANKRD55
